Paper: PMC11316827
Source: Rummagene, which extracts columns of genes from supplementary tables. Genes are given as human symbols even where the study used another organism, and not in the table's order.

Column: 41419_2024_6974_MOESM2_ESM.docx-0-Hsa_transcript
Genes (17): KRT1, ATF4, GAPDH, IL6, KRT16, TGFB2, KRT5, CDKN1A, PRKG1, EXT1, DDIT3, COL5A1, IVL, MMP12, KDR, ACTG1, FLG
